Paper: PMC5415776 (part 2 of 2)
Source: Rummagene, which extracts columns of genes from supplementary tables. Genes are given as human symbols even where the study used another organism, and not in the table's order.

Column: 13148_2017_344_MOESM3_ESM.csv--Gene
Caption: omental adipose, we looked for extended differentially methylated regions (DMRs) using the DMRcate package [**3**]  Annotated data for the 784 significant DMRs between omental and abdominal subcutaneous adipose before weight loss. Chromosomal location including DMR start and finish, number of CpG sites, gene symbol and level of differential methylation are included. (CSV 43 kb)
Genes (330): ACOT7 ACP3 ACSM3 ADAD2 ADARB2 ADCY9 ADGRA2 ADRA1A AGAP1 AGO2 AHDC1 ALDH1A2 ALOX5AP ALX1 AMPD2 ANK2 ANKDD1A ANKS1B ANO8 ANXA9 ARHGAP25 ARHGDIA ARHGEF3 ARMC9 ART4 ASB6 ATP1A1 AXIN2 BACH2 BCL11B BCL7A BIRC5 BTBD9 BTNL9 C10orf90 C1orf87 CABP1 CAMKK2 CAMTA1 CARD9 CBFA2T3 CCDC167 CCDC40 CCDC88C CDH13 CGN CHI3L1 CHLSN CHN2 CHORDC1 CHSY1 CLMN CNTNAP1 COL12A1 COL20A1 COL22A1 COL23A1 COL28A1 CPLX1 CPNE6 CRB2 CRISPLD2 CSMD1 CTBP2 CTU1 CUX1 CYP11B1 CYP26C1 DAB1 DAPK3 DENND2A DERA DIP2C DLG4 DLGAP2 DMKN DMPK DNAAF5 DNHD1 DPF3 DPP6 DRC11 DYNC1H1 DYNC1I1 DYRK4 EBF3 EDAR EGFLAM EGFR EHBP1L1 EHD1 EIPR1 EMX2 EN1 EPAS1 EPB42 EPS15L1 ERI3 ERMN EXT1 EXTL1 FAM193A FERD3L FGFRL1 FLI1 FLT4 FMNL1 FOXD2 FOXK1 FOXP1 FRMD4A FZD1 FZD5 GABRA5 GALNT9 GATA6 GMDS GNG7 GSE1 H2BC5 HAND1 HAS1 HBP1 HCAR1 HDAC9 HKDC1 HOOK2 HOXA2 HOXA3 HOXB3 HOXC4 HOXD10 HOXD3 HOXD8 HOXD9 HSD17B1 HTT IFFO1 IGDCC4 IGF1R IL5RA INPP5A INS-IGF2 IRX2 IRX3 IRX6 JPH3 KALRN KAZN KCNH2 KCNIP4 KCNQ1 KDM2B KDM4B KIF5C KNDC1 KRT40 KRT80 L3MBTL2 LAMA3 LAMB1 LETM1 LGALS14 LGALS2 LIPC LMAN1L LMX1A LRRC61 LTBP4 MADCAM1 MAP3K6 MGMT MGRN1 MLC1 MORN1 MPPED1 MRM3 MROH2B MSLN MTOR MUC5B MYH7B NCKAP5 NCOR2 NECAB1 NEDD4L NR2F1 NXN NYAP1 OCA2 OLFM3 OPA3 OPCML OSR1 PAX1 PAX3 PAX5 PAX9 PCDH15 PCGF3 PCNT PDLIM3 PHACTR1 PHACTR2 PHYHIP PITX1 PITX2 PLAAT4 PLEKHG3 PLEKHM3 PLXNB1 PLXNB2 POU6F2 PRDM16 PRDM6 PRDM8 PRKAG2 PRKCB PRL PRMT8 PSD3 PTCHD4 PTDSS2 PTGIR PTPRF PTPRN2 PTPRS PUM1 PVR PYGM RAB11FIP1 RAI1 RARRES2 RBFOX1 RBFOX3 RBM19 RBPMS2 RCN3 RCOR1 RCVRN REC8 RETREG1 RNF128 RNF220 RPS6KA2 RRM2 SATB2 SBNO2 SDK1 SECTM1 SERPINB9 SGCD SH3D19 SHFL SHOX2 SIM1 SIM2 SINHCAF SIPA1 SIPA1L2 SKAP2 SLC12A7 SLC1A7 SLC25A22 SLC38A10 SLC4A2 SMAD6 SMARCA4 SNAP47 SNTG2 SORBS2 SORCS2 SPATA13 SPEG SRL SSPN SSTR3 ST8SIA2 STAB2 STK32C STS SVIL SYT4 TACC2 TADA2B TAFA5 TBX1 TBX15 TBX4 TBX5 TCF21 TCF23 TEAD1 TEAD3 TENM2 TENM3 TENT5B TFAP4 TGM1 TIE1 TLE3 TMCC3 TNFSF4 TNNT3 TPM4 TRAF3 TRAPPC12 TRAPPC9 TRIM55 TRPM4 TRPS1 TSC2 TSPAN4 TSPAN9 TXLNB TXNRD2 UNC5A VAX2 WDR37 WSCD2 ZDHHC2 ZFPM1 ZFTA ZIC4 ZNF496 ZNF598 ZP3 ZSCAN10 ZSCAN25 ZSCAN5B

Column: 13148_2017_344_MOESM4_ESM.csv--Gene
Caption: differentially methylated regions (DMRs) using the DMRcate package [35] in R. A total of 78**4**  Annotated data for the 1129 significant DMRs between omental and abdominal subcutaneous adipose after weight loss. Chromosomal location including DMR start and finish, number of CpG sites, gene symbol and level of differential methylation are included. (CSV 63 kb)
Genes (504): ACP3 ACSM3 ADAD2 ADARB2 ADCY9 ADGRA2 ADRA1A AGAP1 AGAP3 AGO2 AGPAT3 AHDC1 AJUBA AK8 ALOX5AP ALX1 AMOTL2 ANGPTL6 ANK2 ANKDD1A ANKS1B ANO8 ANXA9 AOPEP APBA2 APOL1 ARHGAP25 ARHGDIA ARHGEF3 ARMC9 ART4 ASB6 ATG2B ATP1A1 ATP2B1 AXIN2 BACH2 BCL11B BCL3 BCL7A BEND7 BICC1 BID BIRC5 BNC1 BNIP3L BTBD9 BTK BTNL9 BUD31 C10orf90 C11orf87 C1orf87 CABP1 CADM1 CAMKK1 CAMKK2 CAMTA1 CAPSL CARD14 CARD9 CBFA2T3 CCDC167 CCDC27 CCDC40 CCDC57 CCDC88C CCM2L CD3D CD3G CD74 CDC42BPG CDC42EP1 CDC42EP5 CDH13 CDH23 CDHR1 CDNF CDYL2 CFAP74 CFAP77 CGN CHI3L1 CHLSN CHN2 CHORDC1 CHSY1 CIMIP1 CLDN1 CLDN14 CLEC3A CLEC3B CLMN CNTNAP1 COL12A1 COL18A1 COL20A1 COL22A1 COL23A1 COL28A1 CPLX1 CRB2 CRISPLD2 CSMD1 CTU1 CUX1 CXXC5 CYP11B1 CYP26C1 DAB1 DAB2IP DACT3 DAPK3 DCTN1 DDR2 DENND2A DERA DIP2C DLG2 DLG4 DLG5 DLGAP2 DMD DMKN DMPK DNAAF5 DNAH2 DNHD1 DOCK1 DPF3 DPP6 DRC11 DSCAM DTHD1 DYNC1H1 DYNC1I1 DYRK4 DYSF EBF3 EDAR EDN2 EGFLAM EGFR EHBP1L1 EHD1 EIF3H EIPR1 ELF5 EMX2 EN1 EN2 ENGASE EPAS1 EPB42 EPS15L1 EPS8L1 ERI3 ERMN EXT1 EXTL1 FAM110C FAM193A FASLG FBXL18 FERD3L FGFRL1 FIGNL2 FLI1 FLNC FLT4 FMNL1 FOXD2 FOXF2 FOXK1 FOXP1 FRMD4A FUT2 FZD1 FZD5 GABRA5 GABRB2 GALNT9 GATA6 GDF6 GIPR GLI3 GLIS1 GMDS GMEB2 GNA12 GNG7 GPRASP3 GSE1 GZMM H2BC5 HAS1 HBP1 HCAR1 HDAC9 HK1 HKDC1 HLX HOOK2 HOXA2 HOXA3 HOXB3 HOXC4 HOXD10 HOXD3 HOXD9 HPD HS3ST2 HSD17B14 HSPA12B HTR2C HTT IFFO1 IFT38 IGDCC4 IGF1 IGF1R IL5RA INF2 INPP5A INS-IGF2 IRX2 IRX3 IRX6 ITGB6 ITLN1 KALRN KANK3 KAZN KCNH2 KCNIP4 KCNQ1 KCNQ2 KCTD1 KDM2B KDM4B KIF19 KIF5C KNDC1 KRT24 KRT40 KRT80 KSR1 L3MBTL2 LAMA3 LAMB1 LEF1 LETM1 LGALS14 LGALS2 LHX6 LIPC LMAN1L LMX1A LPAR3 LTBP3 LTBP4 LY9 LYNX1 MAG MAML3 MAP3K6 MARVELD2 MBTPS1 MEGF6 MGAT1 MGMT MGRN1 MLC1 MORN1 MPPED1 MRM3 MROH2B MS4A6A MSLN MSX1 MTOR MUC4 MUC5B MYH7B MYRF MYT1L NBEA NCOR2 NDST4 NECAB1 NHSL3 NR2F1 NRG2 NUDT1 NXN NYAP1 OCA2 ODAPH OLFM1 OLFM3 OPA3 OPCML OSR1 OTOGL PAX1 PAX3 PAX5 PAX9 PCDH15 PCDH19 PCGF3 PCNT PCSK6 PDCD1 PDE4B PDLIM3 PHACTR1 PHACTR2 PHACTR3 PHRF1 PHYHIP PIP4K2A PITX1 PITX2 PLA2G4D PLAAT4 PLCH1 PLEC PLEKHG3 PLEKHM3 PLXNB1 PLXNB2 POPDC2 POU6F2 PRDM16 PRDM6 PRDM8 PRKAG2 PRKAR1B PRKCB PRL PRMT8 PROZ PSD3 PTCHD4 PTDSS2 PTGIR PTPRE PTPRF PTPRJ PTPRN2 PTPRS PUF60 PUM1 PVALEF PVR PYGM RAB11FIP1 RAB19 RAB26 RAB40C RAD51B RADIL RAI1 RBFOX1 RBFOX3 RBM19 RBP5 RBPMS2 RCN3 RCOR1 RCVRN REC8 RETREG1 RFX1 RNF128 RNF220 RPS6KA2 RPS6KA4 RPTOR RRM2 RXRA SALL3 SATB2 SBNO2 SDK1 SEMA3B SEMA4B SERPINB9 SGCD SH3D19 SHISA6 SHOX2 SIM1 SIM2 SINHCAF SIPA1 SIX2 SKAP2 SKI SLC12A7 SLC1A7 SLC30A3 SLC34A3 SLC38A10 SLC5A12 SLN SMAD6 SMARCA4 SNAP47 SNTG2 SNX8 SORBS2 SORCS2 SOST SPAG17 SPATA13 SPEG SRL SSBP3 SSTR3 ST3GAL2 ST6GAL2 ST8SIA2 STAB2 STARD13 STK10 STK32C STS STX11 SVIL SYNPO2L SYTL1 TACC2 TADA2B TAFA5 TBCD TBX1 TBX15 TBX4 TBX5 TCF21 TCF23 TEAD1 TEAD3 TENM2 TENM3 TENT5B TFAP4 TGFB1 TGM1 TIE1 TIFAB TIMM44 TMCC3 TMEM132C TNFSF11 TNFSF4 TNFSF8 TNK2 TNNT3 TNR TPM4 TRABD2B TRAF3 TRAF5 TRAPPC12 TRAPPC9 TRIM55 TRIM69 TRPM4 TRPS1 TSC2 TSPAN4 TSPAN9 TTC39C TXLNB TXNRD2 UBASH3A UNC5A VAC14 VAV1 VAX2 VGLL4 VWF WDR37 WDR86 WSCD1 WSCD2 WWOX ZBTB38 ZBTB7B ZDHHC2 ZFPM1 ZFTA ZIC4 ZNF385A ZNF423 ZNF503 ZNF536 ZNF598 ZP3 ZSCAN10 ZSCAN25

Column: 13148_2017_344_MOESM1_ESM.csv--UCSC_RefGene_Name
Caption: weight loss. This analysis was carried out on DNA methylation data previously obtained from **1**  Annotated data for the 3239 significantly differentially methylated CpG sites between omental and abdominal subcutaneous adipose before weight loss. Illumina probe ID, gene name, gene region and chromosomal location (as Illumina 450K manifest) are shown along with methylation statistics. OM_mean_beta and AB_mean_beta present mean beta values for omental (OM) and abdominal subcutaneous (AB) adipose, respectively. We also indicate which CpG sites overlap with those observed in the post-weight loss analysis (Overlap_CpG), whether the change in methylation between SC and OM is greater at the post-weight loss time point (Greater_Δbeta_Post) and whether the CpG site was observed as differentially methylation before vs after weight loss in AB (Overlap_AB_Benton_etal) in our previous study [37]. (No overlap with the previous OM comparison was observed). (CSV 263 kb)
Genes (1103): ABCA1 ABCF1 ABCG4 ABLIM2 ABR ABTB2 ACOT7 ACSL3 ACSM3 ACTR3B ACYP1 ADAM32 ADAM8 ADAMTS17 ADAMTS2 ADAMTS9 ADAP1 ADARB2 ADGRB1 ADGRB2 ADGRD1 ADGRE3 ADGRG1 ADISSP ADPRHL1 AFAP1 AGAP1 AGO2 AGO4 AGPAT4 AGRN AHDC1 AHNAK2 AHRR AK8 AKAP6 AKR1C4 ALAS1 ALDH1A3 ALPK2 ALPK3 ALX1 AMBRA1 AMOTL1 ANK2 ANKFY1 ANKRD11 ANKRD31 ANKRD50 ANKS1B ANKS6 ANO1 ANO3 ANO6 ANO7 ANO8 ANP32B ANTXR1 ANXA2 AP2M1 APBA2 APCDD1L APH1A APLP2 APOB APOBEC3D APOC3 APOL2 APP AQP1 AREL1 ARF1 ARHGAP25 ARHGAP45 ARHGAP6 ARHGDIG ARHGEF10 ARHGEF16 ARHGEF28 ARL3 ARL4A ARNT ASAP1 ASAP2 ASB18 ASCL2 ASGR2 ASIC2 ASPNAT ATG9B ATP10A ATP11A ATP2C2 ATP4B ATP8A2 ATP9B ATRIP AUTS2 AVIL AXIN2 B4GALNT3 B4GALNT4 B4GALT2 B4GALT4 BAG3 BAHCC1 BAIAP2 BAIAP2L1 BANP BARX1 BCL11B BCL6B BCL7A BMERB1 BMP15 BMP6 BNC1 BRD4 BRSK2 BST2 BTBD3 C10orf95 C19orf25 C1QL4 C1QTNF1 C1QTNF12 C1QTNF7 C1orf74 C20orf173 C2orf68 C7orf33 C9orf50 CA10 CABLES1 CABP7 CACNA1C CACNA1H CACNA2D3 CACNA2D4 CALML3 CALR3 CAMK1D CAMKK2 CAMTA1 CAPN12 CAPN15 CARD14 CARMIL3 CARS1 CASD1 CASZ1 CATSPER4 CBFA2T3 CBX7 CCDC167 CCDC175 CCDC185 CCDC3 CCDC40 CCDC85C CCDC88C CCL16 CCL17 CCN4 CCN5 CCNI CD160 CD44 CD79B CD81 CD84 CD96 CDC14B CDC27 CDC50B CDCP1 CDH13 CDH18 CDH23 CDH24 CDHR1 CDHR5 CDK11B CDK18 CDK2 CDKL4 CDKN1C CDS1 CDX1 CDYL CELF4 CELSR1 CELSR2 CEPT1 CFAP100 CFAP251 CFAP263 CFAP299 CFAP74 CFHR4 CHRM2 CHRNA2 CHRNB2 CHRNG CHST1 CHST8 CHSY1 CIT CLASP1 CLASP2 CLCN1 CLCN7 CLDN1 CLEC12B CLEC4C CLN8 CLPS CMIP CMTM8 CNIH3 CNOT12 CNTN4 CNTNAP2 COL11A2 COL18A1 COL22A1 COL26A1 COL3A1 COL4A2 COL6A1 COL6A3 COL9A2 COL9A3 COX6B2 CPED1 CPLX1 CPT1C CPVL CPZ CRADD CREB3L1 CREB5 CRHR1 CRMP1 CRYGB CRYGN CSF2RB CSHL1 CSMD1 CTBP1 CTBP2 CTNS CUBN CUX1 CUX2 CWC27 CXCL13 CXCL5 CYB5R3 CYFIP2 CYP24A1 CYP2W1 DAB1 DBNDD1 DCAF4 DCHS1 DCLK1 DDR1 DDX17 DDX51 DEFA6 DENND5A DEPDC7 DHX16 DIP2C DISP2 DLGAP2 DLX3 DMRT2 DMRT3 DMTN DNAH2 DNAJA4 DNAJB6 DNAJC15 DNPEP DOCK2 DOCK9 DPEP1 DPP6 DPPA3 DSCAML1 DSG2 DUS1L DUSP15 DUSP7 DYNC1I1 DYNC2H1 DYRK2 EBF3 EBF4 ECE1 ECEL1 EDAR EDC3 EEPD1 EFCAB12 EFNB2 EFR3B EGFLAM EGFR EHMT2 EIF5A2 ELFN1 EMCN EN1 ENAH ENTPD3 ENTPD8 EOGT EPAS1 EPHB1 ERGIC1 ERICH1 ERMN ESM1 ESPNL ESRRG ETS1 ETV7 EVL EXOC6 EYA4 FAAP20 FABP2 FABP6 FAM120B FAM171A2 FAM193A FAM20C FAT3 FBLN2 FBN1 FBN3 FBRSL1 FBXO40 FBXW7 FCSK FDX1 FFAR1 FGD4 FGFR3 FHAD1 FHIP1A FIZ1 FMN1 FMO1 FNDC11 FOXD4 FOXJ2 FOXK1 FOXK2 FOXP1 FRMD4A FSCN1 FSTL1 FUT4 FXYD3 FXYD6 FYN FZD3 FZD5 GABBR1 GABRR3 GAL3ST2 GALNT14 GALNT9 GAP43 GAREM2 GARIN1B GARIN5B GARRE1 GAS7 GATA2 GATA3 GATA4 GATA5 GATA6 GDF6 GFAP GFI1 GGT7 GGTLC1 GID4 GINS4 GIPR GJB3 GJB6 GLDN GLI2 GLIS1 GLIS2 GNA12 GNAL GNB1 GNB1L GNG7 GNPNAT1 GOLGA3 GOLM1 GOLPH3 GOT2 GPA33 GPC6 GPIHBP1 GPR158 GPR15LG GPR160 GPRIN2 GPRIN3 GRID2 GRIK3 GRIN3B GRIP1 GRK5 GRM8 GSDMA GSE1 GSR GTF3C1 GUCY2D HACD3 HBG2 HBP1 HCN4 HCRTR1 HDAC4 HECTD4 HECW1 HERC1 HIPK2 HIVEP2 HJV HKDC1 HMGA2 HOXA10 HOXA3 HOXA4 HOXA9 HOXB1 HOXC10 HOXC4 HOXC9 HOXD3 HOXD4 HOXD9 HPF1 HS3ST3A1 HS6ST1 HTRA1 HUNK HVCN1 ICMT IGDCC3 IGF1R IGSF9B IHO1 IL18RAP IL5RA IL6R INAVA INPP5A INPP5E IRAG1 IRAK3 IRX3 IRX6 ISL1 ISL2 ITGA11 ITGBL1 ITPR1 JADE1 JAKMIP3 JARID2 JDP2 JMJD1C JPH3 JPH4 KANSL1 KAT6B KCNA10 KCNAB1 KCNG1 KCNH2 KCNH3 KCNIP2 KCNIP4 KCNJ6 KCNMA1 KCNMB3 KCNN1 KCNN3 KCNQ1 KDM4B KEL KIAA1217 KIF17 KIF21A KIF25 KIF26B KIRREL3 KLF12 KLF16 KLF4 KLHDC8A KLHL14 KLHL5 KNDC1 KRT17 KRT33A KRT7 KRT72 KRT78 KRT80 KRT81 KRTAP5-8 KXD1 L3MBTL4 LAMC2 LARGE1 LARP1 LAYN LBX2 LCK LGI3 LGMN LGR5 LGR6 LHFPL6 LHFPL7 LIF LIPC LITAF LLGL2 LMAN1L LMNA LMNTD2 LMO3 LMX1A LPCAT1 LRMDA LRP11 LRP2 LRRC55 LRRC66 LRRC8A LRRFIP1 LRRN2 LSP1 LVRN LYNX1 LYPD1 M1AP MAD1L1 MAGEB3 MAGI1 MAPK11 MAPK15 MASP2 MAST3 MAST4 MATK MB MBNL2 MBOAT1 MC1R MCF2L MCF2L2 MCPH1 MCTP1 MDFI MEF2A MEGF11 MEGF6 MEIS1 MEIS2 MEOX1 MESP2 METRN METRNL MGAT3 MGRN1 MGST3 MICA MIDEAS MITF MOCOS MPIG6B MPPED1 MPPED2 MRGPRD MRGPRX2 MRGPRX3 MRNIP MROH7 MSANTD1 MSGN1 MSLN MT1H MT1X MTOR MTSS1 MTUS2 MUC2 MUC5B MVB12B MYH10 MYO1E MYOM2 MYRF N4BP3 NAA40 NALF1 NAV2 NBPF10 NCOA2 NCOR2 NDNF NEDD4L NEDD9 NEFM NEIL1 NEK6 NELL1 NFASC NFIX NGF NID1 NKAIN2 NKD2 NKX2-3 NKX2-5 NKX3-2 NKX6-3 NLGN4X NLN NMUR1 NOSIP NOTCH4 NOX4 NPAS1 NPAS2 NR2E3 NR2F2 NRG1 NRGN NSD1 NSG1 NTM NTNG1 NTRK3 NXN OCA2 ODAD1 OLR1 OPCML OR1G1 OR2J2 OR51G2 OR52B6 OR52H1 OR5I1 ORM1 OTOF OVOL1 OXT P2RX6 P2RY6 PACRG PADI1 PANX1 PATE4 PATJ PAX1 PAX3 PAX7 PAX9 PCBP3 PCDH12 PCDH7 PDCD6 PDE2A PDE3B PDE4D PDE4DIP PDGFD PEBP4 PEX14 PFKFB3 PGBD5 PHF1 PIGG PIK3C2B PIK3R5 PIP4P2 PITX1 PITX2 PKD1L3 PKNOX2 PKP2 PKP3 PLB1 PLCE1 PLCL2 PLEKHA8 PLEKHB1 PLEKHF2 PLEKHG4B PLPBP PLTP PLXNA1 PMEL PMS1 PMS2 PNMA8B PNPLA1 POLQ POLR1A POR POU2AF2 POU6F1 POU6F2 PPFIA4 PPP1CC PRAG1 PRDM10 PRDM16 PRDM2 PRELID2 PREP PRKAG2 PRKAR1B PRKCZ PRKG1 PRKN PRL PRR12 PRR16 PRRT1 PRRT4 PRRX1 PRRX2 PSD3 PSKH2 PSMB7 PSMG3 PTCHD4 PTDSS2 PTH1R PTPRN2 PXDC1 QPCT RAB3B RAB40C RAB7A RAC1 RAD51B RALBP1 RAPGEF5 RARG RASA3 RASGRF2 RASGRP1 RB1 RBBP8NL RBFOX1 RBFOX3 RBM19 RBPMS2 RCBTB2 RCC2 RCN3 RCOR1 RD3 RECK REST REX1BD RGMA RGS10 RGS12 RHBDF1 RHOBTB1 RHPN1 RIMBP2 RIMKLB RIMS3 RIN2 RIPK3 RMND5B RNF135 RNF14 RNF220 RNPEPL1 RO60 ROBO1 RPH3AL RPS19BP1 RPS6KA2 RPTOR RSPH9 RYR1 RYR2 S100A2 S100A4 SAMD11 SAMD13 SAMSN1 SARDH SATB2 SAXO6 SBK1 SBK2 SBNO2 SCAF11 SCARB1 SCD SCT SCTR SDC3 SDCBP2 SDK1 SDK2 SEMA3G SEMA7A SENP5 SERGEF SERPINA5 SERPINB9 SERPINH1 SETD1B SETD7 SFRP1 SFTPB SGIP1 SGPL1 SH2B2 SH2D4B SH3BP4 SH3PXD2B SHANK2 SHISAL2A SHOX2 SIL1 SIM1 SKAP1 SKI SKP2 SLAMF8 SLC12A8 SLC18A1 SLC19A1 SLC1A2 SLC20A2 SLC22A17 SLC22A23 SLC25A10 SLC25A47 SLC27A1 SLC34A2 SLC35F1 SLC37A1 SLC38A10 SLC38A3 SLC41A2 SLC45A1 SLC45A3 SLC47A1 SLC49A3 SLC52A3 SLC67A1 SLC9D1 SLFN12L SLIT3 SLITRK3 SLURP1 SMAD5 SMOC2 SMPD3 SMPDL3A SMYD4 SMYD5 SNRNP35 SNTB2 SOFU1 SORBS1 SORBS2 SORCS1 SORCS2 SOX10 SOX18 SP6 SPAG1 SPDEF SPIDR SPNS2 SPOCK2 SPON1 SPSB3 SPTBN4 SRCIN1 SRGAP3 SRL SRRM2 SRRM3 SRRM4 SRXN1 SSBP3 SSC5D SSH1 SSU72 ST6GAL1 STAB1 STK10 STK32C STRADA STX2 SULT2B1 SUN1 SVIL SVOPL SYNDIG1 SYNE1 SYNPO2 SYT17 TACC2 TAFA1 TANC2 TAS1R3 TBC1D1 TBC1D16 TBC1D3C TBCD TBL1XR1 TBPL2 TBX1 TBX15 TBX4 TBX5 TBX6 TBXAS1 TCERG1L TCF21 TCF23 TCF7L2 TCP11 TDRD1 TDRD6 TEAD1 TEKT2 TEKT5 TENM2 TESMIN TET3 TEX2 TEX36 TFAP2E TFAP4 TGFB2 TGIF1 THAP4 THOP1 TIAM2 TIMM17A TIMP2 TLE6 TLR9 TM2D3 TMCC2 TMEM132C TMEM132D TMEM151B TMEM154 TMEM178A TMEM190 TMEM216 TMEM244 TMEM256 TMEM259 TMEM63C TMPRSS13 TMPRSS5 TMTC1 TNFAIP2 TNFRSF18 TNFRSF19 TNFRSF1B TNFSF4 TNIP2 TNNI1 TNNT3 TNS1 TNS3 TNXB TOP1MT TOR4A TP53AIP1 TP73 TPO TPSAB1 TRADD TRAPPC9 TREM1 TRIM15 TRIM27 TRIM29 TRIM31 TRIM4 TRIM63 TRIO TRMT44 TRMT9B TRPM1 TRPM2 TRPS1 TRPV2 TSBP1 TSC2 TSNARE1 TSPAN16 TSPAN18 TSSC4 TTC17 TTC7B TTLL1 TTLL8 TTYH3 TUBB1 TUBB3 TUBGCP3 TVP23A TXLNG TXNRD1 UBE2QL1 UBXN11 UGT2B11 UNC5B UNC5C UPP2 USP35 UST UTP20 UTS2 VAMP8 VAPB VIPR2 VPS13A VSIG10L VSIG2 VTCN1 VWA7 VWF WDR37 WDR86 WFIKKN2 WNK4 WNT10B WNT2 WNT3 WNT4 WNT6 WNT9B WT1 WWOX XDH XKR6 XXYLT1 YDJC YIPF2 YPEL2 ZBED4 ZBTB12 ZBTB16 ZBTB18 ZC3H11A ZC3H12C ZFP37 ZFP41 ZFPM1 ZFYVE27 ZFYVE28 ZHX2 ZMAT3 ZMYND19 ZNF267 ZNF362 ZNF385A ZNF467 ZNF490 ZNF541 ZNF837 ZSCAN22 ZYG11A
